Paper: PMC10987560
Gene lists read by software from the paper's tables and supplementary files (Rummagene). Names were converted to human gene symbols, whatever the organism studied; row order is not kept.

Column: 41598_2024_Article_57966.nxml-Table_2-gene
Genes (8): CANX, LRRC19, PMEL, FLT4, IFI16, H6PD, FAM151A, BPNT2

Column: 41598_2024_57966_MOESM2_ESM.xlsx-ST1-Unnamed_3
Genes (348): CCL13, GRN, IL24, NTF3, TNFSF14, CCL22, PGF, LGALS4, F11R, CD4, FABP6, DKK1, TGFB1, ANXA1, SERPINE1, CXCL8, CNTN1, IL15RA, SCAMP3, THBD, TXLNA, CXCL6, CCL19, SELE, PGLYRP1, KLK11, CPE, VWF, CTSZ, IL36R, EPHB4, CCL23, RET, CTSL, CTRC, TNFRSF10A, CCL28, FGFBP1, IL33, FASLG, S100A11, TREML2, TSLP, IL17C, HAO1, FCRLB, IL4, GPC1, RETN, ITGB2, TNFRSF4, HMOX1, FLT3LG, NGF, TEK, ANPEP, IKBKG, CXCL17, SERPINA12, TGFA, ADA, STK4, GH1, WIF1, SPARC, KLK13, CD48, DNER, ICAM2, HSPB1, KDR, NOTCH3, SLAMF7, CXCL13, XPNPEP2, FABP4, IL1RN, IL5, TNFRSF9, MMP12, CCL15, CRNN, LY9, TNFRSF11A, PRELP, IL6, IL18R1, PRTN3, KLK14, ARTN, TNFRSF19, CASP3, IL33R, AGER, IL17A, MSLN, AREG, IL12B, METAP2, KLK6, CXCL11, CPA1, VEGFA, SPP1, CCL8, SEZ6L, ERBB3, TNFRSF11B, F2R, CCL20, EIF4EBP1, ITGB1BP2, IL22RA1, ERBB2, TFF3, CXCL16, RSPO3, TFPI, CD207, TNFRSF10C, OSM, OSCAR, CXCL9, MEPE, ACE2, CST5, EPHA2, AMBP, SMAD5, ICOSLG, PRSS8, S100A12, THBS2, NECTIN4, ITGAV, SCGB3A2, FGF19, AGRP, CEACAM1, FCGR2B, GPNMB, LYN, TNFSF13B, CSTB, COL1A1, PARP1, IL20RA, IL1A, FGF5, SELPLG, PAPPA, PLAU, IFNG, FAS, AXL, ALCAM, TGFBR2, CX3CL1, FLT4, IL4R, LDLR, SELP, IL13, TNFRSF1A, TNFSF11, CD160, SULT1A1, CPB1, NPPB, KITLG, IL1R2, CXCL1, GDF2, GZMB, OLR1, IL18, THPO, PLAT, IL10RB, DLK1, SIRPA, CCL7, PI3, CEACAM8, IL2RB, BMP6, LTBR, IL18BP, ANGPT1, MPO, LIF, FOLR3, SORT1, KLK8, PDGFB, PLAUR, GDNF, MMP1, CA5A, MB, CTSV, CXCL10, FURIN, FABP2, TNFSF10, DECR1, CCL16, GLO1, IL1R1, SDC1, TNFRSF6B, CD93, NRTN, IDUA, CD40LG, FADD, CDH5, CCL2, TCL1A, ITGB5, WFDC2, LGALS9, CTSD, IFNGR1, MMP9, FGF21, ADAMTS15, RARRES2, VIM, TNFSF12, MARCO, BOC, CD274, CA9, CDCP1, F3, MUC16, FGF23, BLMH, ADM, GZMH, LYPD3, IL17RA, REN, TNFSF13, TNFRSF10B, IGFBP1, CXCL5, IL2RA, CSF1, MDK, HSPG2, CD40, GDF15, IGFBP2, PPY, CCL4, SOD2, HBEGF, ADAM8, ACP5, CCN4, IL7, CCL11, IGFBP7, STAMBP, CHI3L1, PRSS27, MMP10, PIGR, CD84, MMP2, MMP7, EGFR, PON3, IL2, EPCAM, CHIT1, ADAMTS13, ERBB4, PDGFA, CDKN1A, CASP8, CD244, LGALS1, CCN1, TIMP4, IL10RA, CD5, TFRC, SFTPD, TGM2, LIFR, IGF1R, SPON2, XCL1, TNFRSF14, FOLR1, MMP3, HAVCR1, CD163, TLR3, LTA, TFPI2, LPL, PTX3, FST, SPON1, AXIN1, DCN, MIA, MERTK, PODXL, S100A4, SLAMF1, PECAM1, IL20, IL17D, EGF, CCL17, ABL1, CD6, LGALS3, NT5E, BDNF, IL6R, CCL3, IL10, PCSK9, CD70, PDCD1LG2, ESM1, CD27, TNFRSF13B, CCL24, IL16, CCL25, VEGFD, TNF, CEACAM5, TNFRSF1B, HGF, SRC, DLL1, AZU1, LEP, VSIG2, SIRT2

Column: 41598_2024_57966_MOESM2_ESM.xlsx-ST6-Unnamed_1
Genes (107): IL18, ACP5, LGALS3, GLO1, ITGB5, CD207, TNFRSF11A, GPC1, TLR3, CD40, GZMB, CTSD, TNFRSF10A, IL10RA, IL16, MMP1, CD6, CD48, TFPI, STAMBP, TNFSF14, PLAU, IL33R, IL1R1, SELPLG, CCL4, TNFRSF10B, CCL2, RET, VEGFA, S100A12, SFTPD, ADAMTS13, THBD, IL1R2, PTX3, GRN, BMP6, SLAMF7, TXLNA, CXCL5, CSTB, S100A11, F11R, TGFA, ITGB2, MERTK, CHI3L1, CD70, LPL, VSIG2, MSLN, CXCL1, IL7, IL10RB, ADAM8, NT5E, LGALS9, IL2RA, ERBB2, CTRC, SIRPA, FLT4, CTSZ, CHIT1, FCGR2B, TNFRSF14, IL15RA, LDLR, IL17RA, TNFSF10, FOLR3, SIRT2, IL18R1, CCL3, HSPB1, XCL1, IL10, CCL23, GPNMB, FCRLB, ICAM2, SMAD5, TNFRSF10C, TEK, CXCL10, PDCD1LG2, BLMH, CD160, TFF3, CXCL6, PODXL, LGALS4, ICOSLG, PRSS27, CXCL8, LY9, ADA, LTA, LYPD3, ABL1, DECR1, OSCAR, IL6R, IDUA, CASP3, SULT1A1

Column: 41598_2024_57966_MOESM2_ESM.xlsx-ST6-Unnamed_8
Genes (111): IL2RA, FCGR2B, LGALS4, CXCL6, GRN, TGFA, ITGB5, CXCL10, MSLN, VSIG2, TNFRSF10C, IL16, SULT1A1, CXCL1, PTX3, ICOSLG, TNFRSF11A, IL1R2, CCL4, IL1R1, HSPB1, ACP5, PRSS27, FCRLB, LPL, FOLR3, CXCL8, ADAMTS13, BMP6, CASP3, CD160, GPNMB, DECR1, RET, GZMB, SIRPA, TXLNA, IL10, IL10RB, LTA, IL6R, CD48, LYPD3, CSTB, IL18R1, FLT4, TFPI, PLAU, CCL2, STAMBP, TNFRSF14, SELPLG, PODXL, LGALS9, TNFRSF10B, VEGFA, CTSD, CD6, ABL1, IL18, TNFRSF10A, CD207, MICA, SIRT2, LDLR, TNFSF14, SFTPD, TNFSF10, CTRC, IDUA, THBD, ADA, PDCD1LG2, LGALS3, ADAM8, TEK, CD40, GPC1, GLO1, CHIT1, S100A12, IL7, IL27, ERBB2, IL33R, SLAMF7, EBI3, XCL1, CHI3L1, CTSZ, CD70, S100A11, MMP1, ICAM2, TFF3, CCL3, IL15RA, CCL23, LY9, IL17RA, NT5E, CXCL5, MERTK, MICB, OSCAR, F11R, TLR3, BLMH, IL10RA, ITGB2, SMAD5

Column: 41598_2024_57966_MOESM2_ESM.xlsx-ST6-Unnamed_9
Genes (108): MSLN, CASP3, F11R, CD160, IL27, LGALS3, CTSZ, CD207, FCGR2B, IL10RA, BMP6, IL1R1, VSIG2, CXCL8, CCL2, TNFRSF10B, TFF3, CD70, ADA, TFPI, LTA, THBD, LY9, SELPLG, GLO1, EBI3, CXCL1, STAMBP, IL7, GPC1, LDLR, DECR1, XCL1, RET, ADAM8, ABL1, LPL, SFTPD, TXLNA, ITGB5, IL18R1, MERTK, IDUA, ICOSLG, TGFA, ERBB2, SIRT2, IL16, MICB, CTSD, LYPD3, MICA, CD40, PDCD1LG2, S100A11, ACP5, PTX3, PRSS27, TNFSF14, TNFRSF10A, FLT4, GRN, ITGB2, GPNMB, OSCAR, CHI3L1, CHIT1, FCRLB, IL2RA, SLAMF7, MMP1, ICAM2, CD48, TNFRSF11A, CXCL5, PLAU, LGALS4, IL10RB, GZMB, TNFRSF10C, SIRPA, FOLR3, CXCL6, IL10, TNFSF10, NT5E, CSTB, PODXL, TLR3, S100A12, CXCL10, IL1R2, SULT1A1, BLMH, IL18, SMAD5, IL17RA, IL33R, CTRC, ADAMTS13, TEK, CD6, HSPB1, IL6R, LGALS9, IL15RA, TNFRSF14, VEGFA

Column: 41598_2024_57966_MOESM2_ESM.xlsx-ST7A-Supplementary_Table_S7A_Results_of_the_fine-mapping_analysis; 41598_2024_57966_MOESM2_ESM.xlsx-ST7B-Supplementary_Table_S7B_Overview_of_variants_within_each_credible_set_having_the_highest_posterior_inclusion_probability_PIP
Genes (149): GLO1, IL10RB, MIA, CCL2, KLK13, PON3, SLAMF7, IL36R, PODXL, CTSD, ICOSLG, CPE, CCL4, CD70, CXCL17, ERBB2, IL1R1, TNFSF10, FGF5, IL7, CDH5, VSIG2, CEACAM5, CXCL6, FOLR3, CD6, HAVCR1, IL15RA, CST5, THBS2, KLK11, CTSV, CCL16, ADAMTS13, IL10, IL6R, CCL3, ADA, VEGFA, TNFRSF10C, CA5A, FABP6, ADAM8, THBD, LGALS9, TNFRSF10B, SIRPA, ACE2, MMP3, SMAD5, IL12B, GPC1, IL10RA, IL18R1, CCL24, S100A11, PLAU, KLK8, KDR, CHI3L1, CHIT1, MSLN, MMP10, KLK14, IL2RA, TNFRSF11A, CTRC, CD48, LIFR, GRN, FCGR2B, IL16, BMP6, SERPINA12, ITGB2, ICAM2, CASP3, MMP12, CCL15, CCL23, NT5E, LGALS3, SULT1A1, LY9, LYPD3, GDF15, CCL8, LPL, SFTPD, MMP1, RET, CD160, TXLNA, S100A12, PDCD1LG2, CSTB, GZMB, CXCL1, IL17D, PLAT, F11R, PRSS27, OSCAR, THPO, FLT4, LGALS4, HSPB1, CXCL8, CXCL5, GPNMB, IL18, TNFRSF14, IDUA, IL1R2, TNFRSF10A, CD207, FCRLB, BLMH, DLK1, IL33R, MERTK, IL17RA, SELE, TFF3, XCL1, ABL1, ITGB5, PCSK9, STAMBP, TLR3, ACP5, AMBP, SIRT2, GDF2, TNFSF14, TEK, CTSZ, REN, CXCL10, TGFA, TFPI, SELPLG, PTX3, DECR1, CRNN, CD40, RSPO3, IKBKG, EGFR

Column: 41598_2024_57966_MOESM2_ESM.xlsx-ST9-Unnamed_3
Genes (103): BMP6, CPE, IL10RB, HAVCR1, IL1R2, TEK, DLK1, CDH5, CCL24, HSPB1, FLT4, TFPI, REN, FGF5, CCL2, LGALS4, IL17RA, TNFRSF11A, CRNN, LGALS9, TNFRSF10A, GRN, LGALS3, AMBP, FOLR3, PCSK9, RET, PRSS27, MIA, VSIG2, GDF2, CTSZ, MERTK, CXCL5, SELPLG, IL16, CHI3L1, IL18R1, CD48, GDF15, PON3, CSTB, IL12B, CEACAM5, PLAT, CCL3, FCGR2B, CHIT1, IL18, CXCL1, ACE2, SIRPA, PODXL, THBS2, IL15RA, CTRC, FCRLB, SELE, MMP3, CCL4, LY9, CTSD, PDCD1LG2, IL36R, SLAMF7, GPC1, XCL1, TNFRSF6B, CD70, ADAM8, LIFR, GZMB, IL1R1, CD160, CD40, CD207, KLK13, ICOSLG, TNFRSF10C, OSCAR, BLMH, CCL16, ACP5, CA5A, IL2RA, KLK11, IL17D, IL6R, MSLN, CBLIF, LYPD3, MMP1, IL33R, CD6, MMP12, CCN4, TNFSF10, ICAM2, SULT1A1, IDUA, CCL15, CXCL6, CTSV

Column: 41598_2024_57966_MOESM2_ESM.xlsx-ST9-Unnamed_4
Genes (102): PLAT, CCL16, MMP3, ADAM8, CD70, XCL1, SIRPA, CTSD, SLAMF7, TFPI, ICAM2, CHIT1, CTRC, TNFRSF6B, CD160, CCL15, GPC1, IL36R, CEACAM5, FCGR2B, LYPD3, VSIG2, IL2RA, IL10RB, CD6, MMP1, CTSZ, CPE, IL18R1, IL6R, TNFSF10, PDCD1LG2, CHI3L1, CCL4, IL16, BLMH, MMP12, LGALS4, CD48, OSCAR, IL18, PODXL, CCN4, FGF5, THBS2, CD207, IL15RA, CRNN, TNFRSF11A, CD40, CTSV, CSTB, IL12B, CDH5, GZMB, IL1R1, TNFRSF10A, GRN, CXCL5, GDF2, MERTK, FCRLB, ICOSLG, BMP6, HSPB1, LGALS9, SULT1A1, CXCL1, KLK11, MSLN, LGALS3, IL17D, IL1R2, TEK, LIFR, REN, ACE2, IL17RA, AMBP, PCSK9, HAVCR1, TNFRSF10C, SELE, KLK13, PON3, IDUA, PRSS27, CA5A, CCL3, LY9, MIA, DLK1, RET, CXCL6, SELPLG, ACP5, GDF15, IL33R, CCL2, FLT4, CCL24, FOLR3

Column: 41598_2024_57966_MOESM2_ESM.xlsx-ST9-Unnamed_7
Genes (579): OASL, RPUSD1, RXRB, NTN5, TMEM143, ZNF784, CD40, LILRA1, SPC24, TAP1, NACC1, SLC6A16, XCL2, KIR2DL3, ZNF69, MMP8, KPTN, TUBB, BRSK1, ZNF563, RFPL4A, RING1, HMGA1, FKBPL, METTL26, HLA-C, SPHK2, FAM219B, CSTB, NFKBIL1, CD160, STX10, HDGFL2, STAP2, MSANTD2, FOLR1, DXO, ZNF880, PHLDB3, DLGAP5, SLAMF7, BAIAP3, HLA-DQB2, CXCL5, KSR1, HLA-E, SLIRP, UBLCP1, ZNF791, LIME1, PLAUR, RNF5, TMC4, KMT5C, TMEM238, LTA, F11, ZNF121, TSEN34, ZNF598, HLA-DRB5, PDPK1, GZMH, C4B, LGALS3, IP6K3, RFPL4AL1, YJU2, TIMM29, CCL15, ABCA3, SH3GL1, SGF29, PSMB8, PPP1R12C, TNFRSF10A, SMIM29, LY6G5C, BTNL2, FIZ1, TEAD2, WDR83, IRF3, HLA-F, MICB, BRD2, XRCC1, EMC10, MIA, LILRB5, TRMT1, ZNF761, APOM, ATF6B, CCDC106, EPS8L1, SEC14L2, HLA-DOB, LGALS9, GPANK1, SYNGAP1, POU5F1, CRNN, UBE2S, RAB4B, HLA-DQB1, ZSCAN12, GNL1, POLR3C, PIAS4, JMJD8, OBP2B, TBC1D3B, ZNF562, KIFC1, KLK13, LEMD2, PLAA, CSNK2B, MYBPH, RPS10, AGPAT1, ACSBG2, ZNF33B, FGF5, WHR1, ZNF83, DDAH2, IL17RA, CCL16, CARM1, ZSCAN26, SNRNP70, IL6R, NOTCH4, KCTD5, MICOS13, ZNF575, TRIM27, CPT1C, CXCL6, AP2A1, PDE4A, DAXX, PRR3, LIN7B, KIR3DL1, IL16, CCT6B, IL18RAP, TMEM150B, ZGPAT, NPW, PRDX2, UBL5, SBK3, MICA, IL17D, MSH5, MPG, MBOAT7, TNXB, LAIR2, IL15RA, DCBLD2, HLA-DPA1, AIF1, NLRC4, ELOF1, SHFL, POLR1H, MFSD12, TFPT, BAK1, PACSIN1, SAPCD1, RPL18, RAD23A, TIMD4, PRRC2A, ZNF28, FCGRT, GARIN5A, ZNF44, ZNF627, ZKSCAN3, LONP1, IL33R, UNKL, YIPF2, ARFRP1, LILRA6, VRK3, ACP5, PPT2, CDKN2D, PRKCSH, SKIC2, MATK, ZNF473, JOSD2, VSIG2, ICAM3, LUC7L, SORT1, IFNAR2, TCF19, CALR, LY9, ZNF766, CHI3L1, NLRP7, PTPRS, HSPB1, ATG4D, EGFL8, ABHD16A, C2, TYK2, MLST8, ZNF528, ZNF114, TEKTIP1, DTX2, STRN4, SLC30A6, DOCK6, MRPS18B, ZNF554, ZNF677, IL36R, FUT1, ZNF823, PIAS3, KDM4B, HAGHL, KCNC3, DHX16, TNNT1, LY6G5B, CARD8, CA5A, NLRP12, TAPBP, C4A, RAB11FIP3, DGKQ, HSPBP1, NUPR1, RNF215, GABBR1, COL11A2, NELFE, KLK12, QTRT1, TRIM15, HLA-DOA, PINLYP, RIN3, GNPTG, CHTF18, DHX34, GCDH, MLN, BICRA, DNASE1L2, NAT14, CUTA, KDELR1, PPP1R11, FKRP, SLC12A5, ZSCAN23, CFB, COL5A3, HSPA1A, FCRLB, SELENOW, TELO2, TRIM31, SULT1A1, CLIC1, NCLN, GRIN2D, LY6G6C, TNFRSF10D, SLC44A2, TRPM4, ZNF160, SIRPG, LIG1, SLC2A4RG, ZNF865, CLCN7, PDCD1LG2, FOLR3, CCHCR1, HAGH, ATP6V1G2, TRIM40, ZNF136, SLC44A4, OR2H2, SLC6A4, MSLN, KLK11, PSMB9, MERTK, MDC1, SIRPB1, AGER, CACNA1A, PON1, KRI1, DNM2, PLEKHA4, TNF, OLFM2, DLK1, NKAPL, VARS1, ZBTB22, CTSD, TRIM39, TAP2, PIN1, C5AR2, ICOSLG, ANKRD35, CPE, RUVBL2, FCRLA, FUT2, KLK10, SPDEF, CHAF1A, ANGPTL6, NUCB1, NOTCH2NLA, RRP1, TRIM26, CCL4, THBS2, PSORS1C1, FBXW9, GPSM3, HLA-G, SLAMF1, BCL2L12, ZNF511, NPAS1, TUBGCP2, MPIG6B, S1PR5, ZNF611, MAPK8IP3, NTHL1, STMN3, ST3GAL6, CYP21A2, CD70, IL18R1, ZNF561, SLC8A2, U2AF2, MRPL4, SYT3, HRC, PHF1, NRM, LILRB1, LTB, PFDN6, TRIR, GZMB, CHIT1, SAFB, HLA-B, SCAND3, PLA2G4C, CA11, LYL1, NUDT17, MYH14, SIRPA, CNOT3, LAIR1, PRPF31, CACNA1H, NME3, IL10RB, PRR12, SSC5D, SLC17A7, CD37, FLOT1, BAG6, TMEM175, ZNF331, PON3, ABO, VSTM1, SLC39A7, EHMT2, CLN3, TARM1, SHD, UQCC4, TLE2, ITPR3, TICAM1, RNF39, STUB1, CCL24, PPFIA3, SFTA2, GADD45GIP1, BAX, VAV2, TFPI, PLPPR2, CD6, PHLPP1, KEAP1, VARS2, PRRT1, ACTMAP, GSTM3, CCDC159, IER2, CADM4, EMP3, MAMSTR, GET3, BLMH, HLA-A, MEIS3, HLA-DPB1, MAN1A1, LENG8, FBXL12, PIH1D1, PTOV1, SIRT6, GPC1, ILF3, PPP2R1A, GRM4, IER3, HLA-DMA, IL1R2, ZNF311, LSM2, CCN4, HLA-DRB1, DDR1, LILRB2, B3GALT4, SYCP3, PSORS1C2, XCL1, TNPO2, ECSIT, GTF2H4, FCGR2B, CCL3, TSC2, NBPF10, WDR46, ASB4, SYCE2, ZNF600, GNA15, ABCF1, DPP9, MOG, HSPA1L, RPP21, ZNF541, HLA-DMB, ZKSCAN4, CHPT1, RASIP1, EIF3G, TJP3, CALCRL, LYPD3, ATP2A1, C6orf47, ZNF628, RPS9, ZNF846, NR1H2, RNF115, IFITM10, MAST1, TNFRSF11A, SNW1, VWA7, GNPTAB, ZNF480, LILRB4, TNFRSF6B, KANK2, GIPC3, TMED1, TEDC2, ZNF765, MYBPC2, ICAM1, HLA-DQA1, ZNF415, FARSA, HLA-DRA, NDUFA3, ICAM5, NUP37, SHANK1, PPP1R18, VPS52, IFT88, TTYH1, ZNF440, C6orf136, ZNF441, SNRPA, OSCAR, SRGAP2B, HSD17B8, IDUA, RPS18, RTEL1, ASPDH, SLC26A1, CLEC4F, WDR90, PPP1R10, CELSR2, CCR5, DDX39B, NEU1, EIF3C, RGL2, C19orf38, CAPN15, SULT1A2, RHOT2, ATAT1, MYADM, IL2RA, UQCC2, PBX2, TMEM119, ADAM8, RBPMS, ZNF347, FZR1, CCDC9, NCR3, RANBP3, CCL4L2, ZSCAN31, DNASE2, NCR1, FCGR2A, C12orf43, PSRC1, CXCL1, NFIX, NOSIP, ZFP57, GADD45B, LILRB3, SMIM24, ETHE1, MMP3, LST1, CCL3L3, IZUMO2

Column: 41598_2024_57966_MOESM2_ESM.xlsx-ST9-Unnamed_8
Genes (579): KRI1, ZNF69, OASL, ZNF823, SYCE2, NFKBIL1, CSTB, CCL4L2, TNF, PSORS1C1, DOCK6, SLC12A5, ZNF83, DHX34, CARD8, CD37, ZNF600, MAST1, ZSCAN31, MPIG6B, CNOT3, ZNF784, HLA-DQB1, RPS10, ZNF561, FUT2, BRD2, MYADM, SNW1, PIAS4, IL2RA, DCBLD2, TMEM143, MAN1A1, TNFRSF6B, SULT1A2, YIPF2, ABHD16A, NAT14, HAGHL, BAK1, ZBTB22, GZMH, SAPCD1, OBP2B, B3GALT4, MYBPC2, TYK2, SYT3, ZNF347, METTL26, PON1, PRRT1, KPTN, HLA-DQA1, ZNF121, PON3, TUBB, UQCC2, SPHK2, SPDEF, GARIN5A, IL17D, TMC4, STMN3, LTB, MICB, LEMD2, IFITM10, VSTM1, COL11A2, TRMT1, CCT6B, EPS8L1, RAD23A, LENG8, SAFB, STUB1, TRIM31, LILRB5, ZNF562, PSMB8, PRR12, HLA-DPB1, KCTD5, XCL2, VARS2, JMJD8, ITPR3, MATK, MPG, ATP2A1, PBX2, EMP3, LAIR2, KANK2, MFSD12, DHX16, CXCL1, TMEM150B, CLN3, LAIR1, TTYH1, NME3, PINLYP, ZNF114, RASIP1, BRSK1, C19orf38, ARFRP1, GNPTG, IFT88, CCHCR1, NUDT17, PPP2R1A, MBOAT7, NFIX, PDCD1LG2, SIRPA, SKIC2, ZNF865, ASPDH, NOTCH4, ACTMAP, TAP1, MIA, HLA-DMB, CD6, MAMSTR, RING1, ZNF311, ANKRD35, TEAD2, ZKSCAN4, FLOT1, PIH1D1, SLC26A1, TRPM4, TEDC2, HLA-DQB2, SELENOW, SMIM29, XCL1, ADAM8, PSMB9, EIF3G, KLK10, PPT2, CACNA1H, NOSIP, DPP9, CHPT1, ETHE1, RPS18, HLA-DRB1, HLA-DMA, FZR1, C5AR2, ZNF511, SLC6A4, SPC24, HRC, DDX39B, PHF1, ATAT1, ZNF473, LGALS9, FAM219B, POU5F1, PSORS1C2, ZNF791, BTNL2, LIME1, MRPL4, MRPS18B, CD70, ZNF761, TNFRSF10D, CHTF18, TAPBP, IL18RAP, ST3GAL6, AGPAT1, SNRPA, PRR3, C4A, CCL4, VWA7, PLEKHA4, NCR1, ZNF554, CCL3, FCGRT, CLCN7, LONP1, NCLN, TUBGCP2, SYNGAP1, UBL5, TELO2, PLA2G4C, PRKCSH, AGER, HLA-C, HSD17B8, MEIS3, KDELR1, RGL2, ILF3, HLA-DRA, ZNF766, MYH14, NELFE, CYP21A2, HLA-E, ATG4D, ZNF528, SSC5D, APOM, NDUFA3, KCNC3, DGKQ, TRIM39, SHD, GZMB, NTN5, SRGAP2B, CCL15, NPW, WDR90, HLA-F, WDR46, ZSCAN12, GRM4, IER2, STX10, CXCL6, NOTCH2NLA, FUT1, LTA, IL15RA, C4B, SNRNP70, ICAM5, CPT1C, CA5A, SLC6A16, DDAH2, GABBR1, FBXL12, VSIG2, HLA-DRB5, GET3, RHOT2, CCDC159, ECSIT, LSM2, ASB4, PSRC1, SIRT6, CFB, ZNF440, CHAF1A, GNA15, UQCC4, SLC2A4RG, LUC7L, HLA-A, CCL3L1, NUPR1, FIZ1, KLK11, GPANK1, IL33R, ZNF441, ZKSCAN3, NEU1, CRNN, BAIAP3, KEAP1, VPS52, CUTA, HSPA1L, TICAM1, HDGFL2, F11, SIRPB1, PDE4A, PRPF31, MICA, NKAPL, KIFC1, BAX, DNASE2, SHFL, NLRP7, WDR83, RAB11FIP3, LST1, LYL1, TNPO2, ZNF611, HLA-DPA1, TCF19, GADD45B, LY6G5B, ZFP57, IZUMO2, CD40, SLAMF7, TNFRSF11A, HLA-DOB, CD160, FOLR1, TRIM40, CTSD, LILRA6, CHIT1, CCDC106, PLAUR, VAV2, GIPC3, GTF2H4, CPE, RXRB, MLN, DNM2, OSCAR, WHR1, PRDX2, SFTA2, ZGPAT, ZNF480, SULT1A1, RFPL4AL1, LGALS3, MSH5, DLK1, MERTK, ZNF33B, FCRLB, MAPK8IP3, TSC2, FCRLA, RPP21, NLRC4, PLPPR2, PDPK1, BCL2L12, C6orf136, TNXB, NR1H2, IFNAR2, PPP1R18, PLAA, CCN4, NUCB1, LY6G5C, RNF215, TNFRSF10A, ZNF541, IL17RA, ANGPTL6, ATF6B, TLE2, DTX2, ZNF846, CSNK2B, LYPD3, GNL1, FGF5, SYCP3, TARM1, POLR3C, DNASE1L2, IL10RB, MYBPH, CALCRL, MDC1, CCDC9, PIAS3, VRK3, HLA-B, TSEN34, DXO, GCDH, ZNF136, MICOS13, PACSIN1, SMIM24, ZNF415, SLC30A6, EGFL8, MLST8, CCL16, CALR, ABCF1, TFPT, POLR1H, RNF39, RPUSD1, SIRPG, C12orf43, KIR3DL1, AP2A1, RIN3, EHMT2, AIF1, PRRC2A, DLGAP5, SGF29, STAP2, PPP1R10, ZNF598, VARS1, LILRB2, EIF3C, YJU2, CHI3L1, GSTM3, GPSM3, LIN7B, CDKN2D, PTPRS, CARM1, RNF115, S1PR5, ABO, NACC1, TMED1, DDR1, NPAS1, IRF3, TRIR, TRIM26, TAP2, IP6K3, FKBPL, KIR2DL3, CCR5, NTHL1, BLMH, XRCC1, FCGR2B, RPS9, CA11, CCL24, ZNF575, NBPF10, RANBP3, MSLN, BAG6, COL5A3, JOSD2, SLC17A7, RNF5, ZSCAN26, GNPTAB, ZNF880, FARSA, MOG, RUVBL2, PTOV1, ZNF628, CXCL5, RFPL4A, PHLDB3, UBE2S, LILRB3, NLRP12, LILRB1, KLK12, RAB4B, ZNF331, ELOF1, TJP3, MMP8, ICAM1, HLA-G, CLIC1, ZNF765, LY9, ZNF160, RRP1, LY6G6C, BICRA, KLK13, TEKTIP1, SLC44A2, NUP37, SEC14L2, PHLPP1, HMGA1, IER3, ACP5, KSR1, THBS2, HSPA1A, TBC1D3B, SLC39A7, SLIRP, RBPMS, HSPBP1, HAGH, FCGR2A, IDUA, IL6R, UNKL, FKRP, ZNF627, LILRB4, SH3GL1, U2AF2, SBK3, DAXX, ZNF28, NRM, RPL18, PFDN6, FBXW9, TMEM119, SORT1, ZNF44, TFPI, ZNF563, ZNF677, HLA-DOA, HSPB1, PPP1R11, LILRA1, QTRT1, C6orf47, C2, SCAND3, EMC10, IL1R2, ATP6V1G2, MMP3, TRIM27, ICAM3, IL18R1, SHANK1, GPC1, SLC8A2, FOLR3, LIG1, CELSR2, TMEM238, IL16, NCR3, OLFM2, IL36R, KMT5C, PPP1R12C, ICOSLG, TIMD4, GRIN2D, TIMM29, CLEC4F, ACSBG2, SLAMF1, UBLCP1, RTEL1, TNNT1, OR2H2, ABCA3, STRN4, CACNA1A, TMEM175, SLC44A4, GADD45GIP1, ZSCAN23, PPFIA3, CADM4, MSANTD2, TRIM15, CAPN15, PIN1, KDM4B

Column: 41598_2024_57966_MOESM2_ESM.xlsx-ST13-Supplementary_Table_S13_Results_from_the_pQTL_complex_trait_colocalisation_analysis
Genes (6): IL6R, SULT1A1, TNFRSF6B, IL36R, IL2RA, FGF5

Column: 41598_2024_57966_MOESM2_ESM.xlsx-ST14-Supplementary_Table_S14_Results_from_the_pQTL_complex_trait_Mendelian_randomisation_analysis
Genes (5): SULT1A1, IL6R, IL2RA, FGF5, TNFRSF6B

Column: 41598_2024_57966_MOESM2_ESM.xlsx-ST15-Unnamed_1
Genes (7): CTSZ, GDF15, MUC16, PON3, CSF1, SELPLG, CCN1

Column: 41598_2024_57966_MOESM2_ESM.xlsx-ST15-Unnamed_5
Genes (18): STAT5B, RPL7L1, KRT19, JAKMIP1, PLPP5, TMEM119, SLC35E1, GDF15, CTSZ, TUBGCP4, CCN1, RNF112, CKAP5, EFR3B, ZNF766, CSF1, PON3, GAL3ST2

Column: 41598_2024_57966_MOESM2_ESM.xlsx-ST16A-Unnamed_6; 41598_2024_57966_MOESM2_ESM.xlsx-ST16B-Unnamed_2
Genes (10): SFTPD, IL18, FLT4, PDCD1LG2, ICAM2, IL1R1, NT5E, OSCAR, SIRPA, SULT1A1

Column: 41598_2024_57966_MOESM2_ESM.xlsx-ST16B-Unnamed_1
Genes (14): SIRPB1, PDCD1LG2, SULT1A1, ICAM2, SFTPD, SIRPG, OSCAR, IL1R1, IL18, NT5E, SIRPA, FLT4, NAIP, VSTM1

Column: 41598_2024_57966_MOESM2_ESM.xlsx-ST17-Unnamed_1
Genes (234): IFT27, DDT, FAM167A, TAS2R14, ZFP30, SPATC1L, SDCBP2, KIR2DL1, DUSP14, ZNF708, S100B, TRIM64B, ROBO3, HSPA6, KANSL1, NBPF14, TADA2A, HLA-DRB1, MZT2A, SNX7, CCDC144A, NUTM2A, ILRUN, MTERF4, PSEN1, CCZ1B, ZNF322, GSTM1, BTNL9, ZNF493, GOLGA8A, RCC1, ATP6V1C1, PDXDC1, TYW1, ITPR3, DRICH1, LIMS3, DTX2, SULT1A1, SIGLEC5, DUSP22, NUTM2B, TJP2, INSIG1, UPK3B, ZP3, MCM3AP, ZDHHC11, SH3GLB2, NUTM2D, FCGR2B, ZFP82, ZNF626, ADGRG7, NBPF1, RHD, GATB, APOBEC3B, NBPF9, GBP3, BANF1, ACOT2, NAIP, GSTM2, PPP2R3C, LGALSL, SHMT1, RBMXL1, MRM2, LDAF1, ACOT1, STXBP4, LSS, VPS28, SLC71A2, ANKRD28, TOM1, BORCS5, MYBL2, PSPH, ZNF100, GSTT1, TBCK, VSTM1, CDK11A, SLC2A3, FBXO38, STYXL1, ZNF429, MGAM2, ZDHHC11B, TMEM50A, LRFN4, ORM1, CHURC1, SLC25A24, SNW1, LILRB2, ZNF354A, NCAPG2, CENPK, KLRC2, ZNG1A, DDTL, UGT2B17, GSTM4, NPIPB5, YBEY, THOC3, LILRA3, OR7D2, CNTNAP3, ARL17A, ADCK1, RAB15, ANGPTL6, ABAT, DRC7, PRMT2, RRP7A, CTSW, ERICH1, LINGO2, HLA-G, HLA-F, SLC39A4, FCGR3B, ZNF737, ZNG1F, PAG1, BTNL8, SLC23A3, CWF19L2, ZNF208, EML5, CHCHD2, KIR3DL1, ARL17B, ZNG1E, SLC41A3, HLA-DRB5, WASHC2A, NEGR1, HLA-DQA2, TMED9, EXO5, CLK4, POLR3K, SNRPC, DIP2A, BSG, GTPBP3, LGALS9C, CCZ1, TMTC1, RNASET2, SESTD1, PTTG1, OSCAR, CTSF, PRR4, CES1, NME7, B4GALT7, SIGLEC14, KLRK1, TSPAN3, ADGRG3, EPHB4, PCCB, KRT77, APOBEC3A, FAM20C, ZFP14, NPIPB3, GCC2, H3-5, CD9, LIMK1, BLTP3A, SCAPER, RSPH3, GLYATL2, EXT1, KLKB1, HLA-DQB1, SNRNP25, POLR1H, BTNL3, ZNF641, ACSL5, KIR2DL3, SORD, FCGR3A, PMS2, FCGBP, FAM117B, PDPR, FKBP9, ANKRD36, ESYT2, FTCD, LRRC37A, VWF, HLA-DQB2, LRRC37A2, VKORC1L1, RFPL4A, HLA-DQA1, CMBL, BARD1, NBEAL1, P2RY11, SEC31B, TPSD1, ATAD3B, LRRC24, MXRA7, HLA-A, GOLGA8B, ZNF738, HMGN4, GSTM5, GTF2H2, TPSAB1, NLN, NFE2L3, LYG1, PARVB, CKAP2, KCNMB4, SIRPB1, SLC35E2B

Column: 41598_2024_57966_MOESM2_ESM.xlsx-ST17-Unnamed_2
Genes (222): HLA-DRB5, UGT2B17, GOLGA8A, NAIP, LRRC37A, ACOT2, CNTNAP3, FCGR2B, NUTM2A, TMTC1, RRP7A, DIP2A, EPHB4, RSPH3, RFPL4A, LGALSL, ZNG1A, RCC1, STYXL1, ERICH1, SEC31B, CKAP2, KRT77, ADGRG7, SLC25A24, SNRPC, SCAPER, ZNF429, YBEY, SORD, KLRC2, SLC71A2, NUTM2B, BSG, FCGR3B, RBMXL1, ZDHHC11B, DTX2, NBEAL1, ZNF208, PRMT2, KLKB1, ACSL5, SLC35E2B, KANSL1, MZT2A, TPSAB1, ADCK1, GTF2H2, ILRUN, GSTM5, HMGN4, PRR4, DDTL, S100B, CHCHD2, SLC41A3, ANKRD28, INSIG1, ZDHHC11, ABAT, HLA-DQB1, ORM1, CD9, CCZ1, ANKRD36, FAM167A, KIR3DL1, SNRNP25, SLC2A3, CMBL, GTPBP3, TPSD1, ITPR3, ZP3, HLA-DQA2, ARL17B, POLR3K, MRM2, ACOT1, P2RY11, VSTM1, ARL17A, FAM20C, ROBO3, FCGR3A, GBP3, SDCBP2, SPATC1L, UPK3B, ESYT2, VWF, MYBL2, LRFN4, KIR2DL1, ZNF708, GCC2, LDAF1, LIMK1, PMS2, HLA-DQB2, LGALS9C, PDXDC1, ZNF100, BANF1, TBCK, KIR2DL3, SLC39A4, CDK11A, HLA-DRB1, NPIPB5, EXT1, SNX7, NLN, VPS28, EXO5, EML5, ZNF493, CLK4, NEGR1, CHURC1, B4GALT7, PTTG1, CCDC144A, ZNF737, PSPH, HLA-G, ZNG1E, IFT27, SNW1, OR7D2, NCAPG2, OSCAR, HLA-DQA1, DUSP22, ZNF738, ZFP14, ATP6V1C1, DRC7, PPP2R3C, MCM3AP, LRRC24, SESTD1, TJP2, NFE2L3, LILRB2, BLTP3A, BARD1, APOBEC3B, PDPR, CCZ1B, LINGO2, HLA-F, ANGPTL6, MGAM2, LYG1, CES1, MXRA7, PCCB, ZFP82, CWF19L2, TMED9, LSS, ADGRG3, VKORC1L1, TOM1, GLYATL2, HSPA6, DDT, SULT1A1, FTCD, ZNF641, NME7, NBPF1, DRICH1, GSTM2, RHD, ZNF626, APOBEC3A, PARVB, SLC23A3, GSTM4, CTSF, WASHC2A, FBXO38, BTNL3, HLA-A, H3-5, BORCS5, ZNF322, CENPK, BTNL8, KCNMB4, POLR1H, SIRPB1, TSPAN3, SH3GLB2, KLRK1, PSEN1, NUTM2D, CTSW, ATAD3B, GATB, GSTM1, SHMT1, FKBP9, STXBP4, PAG1, RNASET2, TRIM64B, MTERF4, ZNF354A, TMEM50A, SIGLEC14, ZFP30, FAM117B, THOC3, TYW1, LRRC37A2, GOLGA8B, RAB15, BTNL9

Column: 41598_2024_57966_MOESM2_ESM.xlsx-ST18-Unnamed_5
Genes (69): PDCD1LG2, PRSS8, CD70, SIRPB1, RSPO1, CNDP1, GCG, TFRC, ICAM2, SCARB2, TYRO3, SOD2, IL15, SULT2A1, VWA1, CELA3A, IL6ST, GRN, TCL1A, CES3, CD28, SSC4D, FLT4, IL4R, TNFRSF6B, CD200R1, PGLYRP1, LILRB1, CLEC4G, PON3, TNFSF10, HSD11B1, FLRT2, DDC, CD22, CCL19, AMIGO2, KDR, SIGLEC9, CLEC4C, SPINK6, LILRA5, LIFR, PLTP, SEZ6L, CCL7, TEK, PLXDC1, REN, NCR1, IGF1R, MIF, IL1R1, SELE, CTSL, TIE1, TACSTD2, CD58, TIMP3, SIRPA, ROBO1, MERTK, SCGB1A1, CLEC5A, PAPPA, KITLG, EDAR, KIT, ADGRG1

Column: 41598_2024_57966_MOESM2_ESM.xlsx-ST19-Supplementary_Table_S19_List_of_secretion_locations_for_the_proteins_with_significant_results_from_the_pQTL_analysis
Genes (154): IKBKG, CD6, CCL23, SERPINA12, ADAMTS13, EGFR, LDLR, TXLNA, RSPO3, MMP3, THBS2, CA5A, IL16, ICOSLG, SMAD5, ABL1, FGF5, CTSZ, LGALS3, F11R, RET, IL10, GPNMB, CXCL5, CCL16, NT5E, THBD, GDF2, CD40, CST5, PRSS27, IL18, GPC1, ADAM8, ICAM2, TLR3, CCL4, KLK13, IL10RA, SLAMF7, LYPD3, ERBB2, KLK14, CCL24, DECR1, CD48, CDH5, CPE, S100A12, MMP12, IL36R, SIRPA, IL1R1, MMP10, CTSV, IL17D, IL2RA, ACE2, TFF3, TEK, OSCAR, FCGR2B, CXCL1, PLAU, MERTK, S100A11, CCN4, HAVCR1, GLO1, FABP6, DLK1, KLK11, ACP5, TFPI, CXCL8, CCL8, CXCL10, MSLN, AMBP, VSIG2, LIFR, HSPB1, MIA, TNFRSF6B, ITGB2, TGFA, IL6R, SULT1A1, CD70, CCL2, VEGFA, XCL1, CXCL17, THPO, TNFSF14, LGALS4, PODXL, TNFRSF11A, PCSK9, LPL, CTSD, ADA, MMP1, CSTB, CD207, REN, TNFRSF10C, IL15RA, GRN, FCRLB, PDCD1LG2, CCL3, CRNN, PLAT, STAMBP, IL10RB, TNFRSF14, CEACAM5, SIRT2, GDF15, GZMB, CHIT1, IL33R, PON3, IL1R2, CD160, KDR, IDUA, CXCL6, FOLR3, KLK8, CASP3, IL18R1, TNFRSF11B, TNFSF10, SELE, SFTPD, IL17RA, BMP6, ITGB5, PTX3, IL12B, LTA, LY9, BLMH, LGALS9, FLT4, SELPLG, CCL15, TNFRSF10A, CTRC, CHI3L1, TNFRSF10B, IL7
